Source: Rummagene, which extracts columns of genes from supplementary tables. Genes are given as human symbols even where the study used another organism, and not in the table's order.

Genes (8): F2 F8 CD1A F3 CD1D F5 ATP5PF F7
Column: TBED-2025-9995679-s001.docx-3-引物名称_Primer_s_name

Paper: PMC12701322
